Paper: PMC7161353 (part 3 of 4)
Gene lists read by software from the paper's tables and supplementary files (Rummagene). Names were converted to human gene symbols, whatever the organism studied; row order is not kept.

Column: supp_073353.119_Supplemental_Tab_S2.xlsx-A549_A5SS-geneSymbol
Caption: Supplemental Material
Genes (180): ABCC10, AK7, ALDH16A1, ANKRD13A, ANKRD42, APEX1, ARHGAP27, ATAD5, ATP6V1B1, AVL9, BCAS3, BRPF1, BTAF1, C2CD3, C8orf76, CCDC57, CCDC66, CD63, CDAN1, CHAC2, CHD3, CHD9, CHTF18, CLASRP, CNOT10, CNOT4, CNOT6, CNTROB, COA4, COL4A3, COQ4, CSTF1, CTPS2, CTTN, CYREN, DALRD3, DECR2, DGLUCY, DHTKD1, DOCK5, DRAM2, E2F6, FAM219A, FBXO44, FHOD1, FZR1, GABPA, GTF3C1, HARS1, HAUS1, HELQ, HEXD, HMBOX1, HSPA12A, IKBKB, INCENP, IPMK, JUP, KLHL28, KMT2D, KSR1, LIN7B, LPIN3, LRRC37B, MAPDA, MCRIP2, MFSD11, MMP17, MRPL24, MTO1, NCKAP5, NCOR2, NDUFV3, NEURL4, NISCH, NPEPPS, NUDT12, NUDT16L1, OS9, OTULIN, P4HB, PABIR2, PACRGL, PAFAH1B3, PANK2, PARD3B, PARP16, PARP3, PCNT, PHC2, PIK3C2B, PIKFYVE, PLK4, PLXNB1, PPIA, PPP1R37, PPP4R3A, PTCD1, PUM2, PWWP2B, R3HDM1, RAB3IP, RABL2B, RACK1, RAD51AP1, RANBP9, RBIS, RBM5, RCC1, RELL2, RNF126, RNF31, RPAP1, RPL13A, RPL15, RPL41, RPL6, RPSA, RRBP1, RREB1, SARM1, SAT1, SEC61G, SFSWAP, SHPRH, SLC25A37, SLC4A11, SLCO4A1, SLFN11, SMC2, SNAPC3, SS18, SS18L1, SSH3, ST7, STARD4, TAF6, TANGO2, TAOK3, TASP1, TAX1BP1, TBCE, TCIRG1, TIA1, TLE3, TM7SF2, TMEM126B, TMEM134, TNS2, TONSL, TPRKB, TRRAP, TSEN34, TXNRD1, UBASH3B, UBE2F, UBE2T, UBR3, ULK3, UNC45A, UNK, WDFY3, WDR11, WDR35, WDR62, WHR1, WIPI2, WNK1, ZC3H11A, ZC3H14, ZC3HAV1, ZDHHC6, ZNF148, ZNF284, ZNF33A, ZNF33B, ZNF567, ZNF8, ZRANB3, ZZZ3

Column: supp_073353.119_Supplemental_Tab_S2.xlsx-MCF-7_A5SS-geneSymbol
Caption: Supplemental Material
Genes (262): AACS, ACAD9, ACP1, ACSF2, ACSS2, ADAR, ADARB1, ADCK5, ADRM1, ADSS1, AKR1C2, AKR1E2, AMPD2, AMZ2, ANKEF1, ANKS1B, AREL1, ARHGEF10, ATG4A, ATP6V1B1, ATR, AUP1, BACE2, BCAS3, BCL2L11, BCR, BLTP1, BTAF1, CABYR, CAPN1, CARD8, CCDC120, CCDC148, CCDC57, CCDC78, CCN5, CCNL1, CCNQ, CCNT2, CDC42SE1, CDK11B, CDK16, CENPK, CENPT, CEP170, CEP170B, CEP83, CEP95, CFAP410, CFL2, CHD2, CHFR, CHPT1, CKAP2L, CLCC1, CLMN, CNOT8, COMMD8, CPLANE1, CPSF7, CRK, CSDE1, CUL9, DCUN1D4, DEF8, DENND4B, DIP2A, DMKN, DNAJC19, DPH2, DVL3, EIF3B, ELMO3, EPS15L1, ESPL1, FAM193A, FANCL, FANK1, FBXL3, FDPS, FIGNL1, FLOT1, FZR1, GALE, GAPVD1, GET1, GID8, GIN1, GMPR2, GOLGA6L9, HEATR5B, HM13, HMGN1, HYI, IKBKB, INCENP, ING4, INIP, INTS8, ISYNA1, ITGA3, ITPA, ITPR3, ITPRID2, IVD, JARID2, JMJD7-PLA2G4B, KAT5, KHNYN, KLC1, KLHL24, KRIT1, LGALS8, LINS1, LMBRD2, LPIN3, MADD, MAP2K5, MAP3K13, MAP4K4, MAPK6, MAPK8IP3, MARCHF5, METTL25B, MID2, MLPH, MLXIPL, MORC2, MORN2, MPLKIP, MPRIP, MRPL21, MRRF, MTIF2, MTX1, MYO5C, MYO6, NBPF3, NCOA3, NDFIP2, NEMP1, NFE2L1, NGLY1, NIT2, NOC2L, NOL3, NOP53, NPEPL1, NSUN4, OS9, OSGEP, PABPC4, PACRGL, PARP6, PARPBP, PAXX, PCBP4, PCCB, PCNT, PELI3, PER3, PFKL, PGAP2, PIGT, PILRB, PIM3, PKP4, PLCG1, PML, PNISR, PNPO, POLA1, POLE2, POLI, POMT1, PPIE, PPM1A, PPP1R11, PPP1R16A, PPP2R5E, PRC1, PRDM4, PRMT5, PRPF40A, PSEN1, PSMD4, PSME1, PSMF1, PVR, RAB5B, RACK1, RBM5, RCHY1, RECQL4, RER1, RHOC, RIN1, RPAIN, RPL32, RPP30, RPS12, SAFB2, SAMD11, SCYL2, SETD5, SH2B1, SH3D19, SLC22A17, SLC25A24, SLC37A4, SLC39A11, SMG1, SNRNP70, SNX25, SNX30, SPINT1, SRSF5, SS18, SSH3, SSR4, STK10, TBC1D25, TCEAL1, TEAD2, TIA1, TIMM21, TMEM14C, TMEM175, TMEM68, TOP6BL, TOR1AIP2, TOR1B, TPD52L2, TPI1, TRAPPC2L, TRAPPC4, TRIM16, TRIOBP, TRMU, TRRAP, TSPAN31, TSR2, TTC14, TTC3, TUBGCP4, U2SURP, UBE2T, UBE2V1, UBR3, USP43, WDFY3, WDR4, WDR62, WNK1, ZC3H11A, ZMYM5, ZMYND8, ZNF260, ZNF3, ZNF33A, ZNF548, ZNF558

Column: supp_073353.119_Supplemental_Tab_S2.xlsx-A549_A3SS-geneSymbol
Caption: Supplemental Material
Genes (230): ABCA7, ABCC10, ABHD11, ACBD4, ACTR6, ADA, ADAM32, AFG2A, AGTRAP, ALG6, ALG8, ANK1, ANKRD13D, APRT, ARHGAP19, ARHGEF1, ARHGEF10, ASIC1, ATG2A, BACE1, BBS1, BMAL1, BOD1L1, BPTF, BRCA1, BRK1, BUD23, C2CD3, CABIN1, CACNA1H, CACNB3, CAMTA2, CARNMT1, CCDC150, CCDC77, CCDC93, CCNDBP1, CDCA7L, CEP290, CEP70, CHURC1, CLCC1, CLCN6, CNOT3, COL12A1, COL27A1, COQ8A, CRLS1, CRYZL1, CTDSPL2, CWF19L2, DDHD1, DDX39B, DEF8, DHX40, DPH2, DSN1, DTWD1, DZIP3, ECI2, EDEM3, ELAC2, EMSY, EP400, EPHB2, ERI2, ERMARD, EVPL, EZH1, FAM111A, FAM76B, FANCG, FASTKD3, FBF1, FBXL8, FBXW2, FNBP1, GATD1, GGT7, GPC1, GRB14, HAUS8, HECTD4, HIPK2, HSF4, INO80, INTS8, IP6K2, JAG2, JMJD1C, KDM2A, KRABD5, LPIN3, LRRC28, LRRC45, LTB4R2, LTBP3, LTBP4, MAMDC4, MAPK7, MAPKBP1, MARF1, MDM4, MIF4GD, MITF, MLH3, MMP17, MOK, MPV17, MTCH2, MTCL1, MUS81, MUTYH, MYNN, MYO5C, NAA10, NCKIPSD, NCOA6, NCOR2, NDUFA3, NEDD1, NEURL4, NFRKB, NFYC, NISCH, NOP14, NPRL2, NRSN2, OCEL1, OGA, OTUD4, OTULINL, PACS2, PAN3, PASK, PCBP4, PCDH9, PCGF6, PCNX2, PDE8B, PFKL, PGAM5, PHF21A, PHIP, PI4KB, PLCB4, PLEKHA6, PLEKHB2, PLXNA3, POLQ, PON2, PRELID3A, PRPF40B, PRUNE1, PTOV1, PTPN6, PYROXD2, QPCTL, RAB5A, RAET1G, RALGAPA1, RALGPS1, RECQL4, RECQL5, REX1BD, REXO1, RGS3, RHPN1, RIOK1, RIPOR1, RNF123, RPL13A, RPLP0, S100A3, SAFB, SCYL1, SERAC1, SF1, SHFL, SIRT2, SIRT7, SKIC2, SLC25A37, SLC26A6, SLC29A4, SLC9A8, SMIM7, SNX5, SPCS3, SPEF2, SPG11, SRC, STRIP2, STX5, TACC3, TBC1D20, TCIRG1, TECR, THUMPD3, TMEM116, TMEM183A, TOPBP1, TPCN1, TRAF5, TRAK1, TRAPPC13, TTC13, TTC31, UBR2, UBR4, UHRF2, USP36, USP9X, VASH2, VPS11, WDPCP, WDR83, WDR90, WHR1, ZFP90, ZNF142, ZNF263, ZNF274, ZNF286A, ZNF33A, ZNF346, ZNF7, ZNF714, ZNF76, ZSCAN5A

Column: supp_073353.119_Supplemental_Tab_S2.xlsx-MCF-7_A3SS-geneSymbol
Caption: Supplemental Material
Genes (326): AAK1, ABCD4, ABHD11, ABI1, ABLIM1, ACAD10, ACAD9, ACBD4, ADCK5, ALG13, ALG8, ANAPC2, ANAPC5, ANKLE2, ANKRD10, ANKRD11, ANKRD36C, ANO9, AP1G2, ARHGAP19, ARHGEF1, ARHGEF26, ARL16, ARRDC1, ARSG, ATF1, ATF6, ATG16L1, ATG16L2, ATXN2L, AUP1, BAG6, BAX, BCL10, BRD9, BRIP1, BRPF1, CAMSAP2, CAMTA2, CAPN10, CAPRIN2, CARM1, CASP8, CBY1, CCDC138, CCDC90B, CCNB1, CD151, CDC16, CDC42BPG, CDC45, CDK8, CELF5, CEP120, CEP164, CEP250, CEP57L1, CHD2, CIP2A, CIRBP, CIT, CLINT1, CNTROB, COL7A1, COMMD3, COX18, CPLANE1, CSDE1, CTNNB1, CUL9, DAZAP1, DCAF11, DDX19A, DDX23, DDX42, DEF8, DENND10, DGKA, DGKD, DGKZ, DHPS, DLGAP5, DMTF1, DNAJC9, DNASE1, DOK4, DTX3, DVL2, DYNC2I2, DYNC2LI1, DYRK1A, E4F1, EFNA1, EIF4A2, ELF2, ELOVL1, EMC1, EML4, ENTPD6, ERCC3, ESRRA, ESYT2, EVL, FAM111A, FANK1, FASTKD3, FBXO11, FCSK, FEZ2, FGFR3, FMR1, FOXP4, FURIN, FUZ, GALK1, GALT, GLMP, GMEB1, GMPPA, GTF3C2, GYG2, GZF1, HACE1, HCFC1R1, HEATR5B, HELB, HEMK1, HP1BP3, HROB, HSF4, HTT, IBTK, IL17RC, INTS15, IP6K2, IST1, ISYNA1, IVD, JKAMP, KIAA0753, KLHL36, LINS1, LLGL1, LLGL2, LRRC45, MAGIX, MAN2A2, MAN2B1, MAPKAPK5, MARF1, MASTL, METTL15, MGA, MIB2, MMAB, MMP17, MORF4L2, MROH1, MRPS10, MRS2, MSI2, MTFR1L, MUC1, MYL6B, NABP1, NAGK, NAP1L4, NCAPG2, NCAPH2, NCOA6, NCOA7, NDOR1, NDUFAF1, NISCH, NKTR, NOL3, NSD2, NSMCE2, NUDT17, OCEL1, ODF2, OGFOD2, OPLAH, PAF1, PALS1, PARP2, PARPBP, PCGF3, PCM1, PCNX1, PDCD6IP, PDGFB, PDIA5, PFKL, PHC1, PHF1, PHYKPL, PIF1, PIGF, PIK3CB, PLA2G6, PLCG1, PLD3, PLEKHJ1, PLXNB1, POLD1, POLE2, POLM, PPHLN1, PPP1R16A, PPP2R2D, PRMT7, PROSER3, PRPF40B, PRRC2C, PRXL2B, PSME3IP1, PSMG4, PSRC1, PUM1, RAB2B, RABGGTB, RALGDS, RAP1GAP, RAPGEFL1, RBBP5, RBBP7, RBM26, RBM33, RCE1, RELCH, RELT, RFC5, RNF126, RNF181, ROGDI, RPAIN, RPL13A, RPL22L1, RPLP0, RPSA, RTCA, RUSC1, RYK, SBNO1, SDAD1, SECISBP2, SELENBP1, SELENOO, SFMBT1, SFPQ, SFXN3, SH3GLB2, SLC27A1, SLC29A1, SLC2A4RG, SLC4A3, SLC7A6OS, SMARCD1, SMC4, SNRPB, SNRPD1, SNX19, SPAG5, SPIN1, SRSF5, STARD3, STK3, STXBP2, SULF2, SUPT20H, SYDE2, SYNGAP1, TAF1A, TCERG1, TCP11L1, THOC2, TIMM17B, TLE2, TMCC1, TMEM184A, TMEM94, TMX2, TOM1L1, TOP6BL, TRERF1, TRIQK, TRMT61B, TSC2, TTC31, TTC39A, TTC8, TUBGCP5, TUBGCP6, TUT1, UBE2O, UBE3A, UNC13D, UNC45A, USP34, USP48, USP9X, VAC14, WDR90, WDR97, WWC1, YEATS2, YJEFN3, ZC3HC1, ZDHHC13, ZFP14, ZFYVE19, ZFYVE21, ZMIZ2, ZMYND8, ZNF286A, ZNF326, ZNF544, ZNF557, ZNF638, ZNF714, ZNF746, ZNF75D, ZNF76, ZNF836, ZYG11A

Column: supp_073353.119_Supplemental_Tab_S2.xlsx-A549_RI-geneSymbol
Caption: Supplemental Material
Genes (114): ADCK5, AHCYL1, APEX1, APTX, ARFGAP1, ASL, ASPSCR1, ATG16L1, B4GALNT4, BMP1, CCDC183, CCDC24, CDC123, CDCA7, CENATAC, CREB3L4, CYC1, DDX11, DENND4C, DYNC1I2, EIF2B5, ELMOD3, EVI5L, EWSR1, FNTA, GPS1, GRINA, GUK1, HAGHL, HEXD, HIP1R, HMGN2, HSF1, HTT, IL11RA, IL17RC, ITGA3, JMJD7-PLA2G4B, KDM3A, LLGL2, LSM8, MAP3K10, MAST2, MCM10, MIB2, MIIP, MLXIP, MOV10, MTARC2, MUS81, MYD88, MYO15B, MYO7A, NDUFA3, NKTR, NRBP2, OCEL1, OGFOD2, OXSM, PDCD2L, PHPT1, PILRB, PLK3, PNPLA2, POLD1, PRICKLE4, PRMT2, PRPF39, RAB26, RACK1, RAD54L2, RANGRF, RCCD1, RHOT2, RIPOR1, RNASEK, RNF213, RPL13A, RPL31, RPS27, RPS9, SCNN1D, SEC14L2, SH3BP2, SHFL, SIGMAR1, SLC25A37, SLC44A2, SLC47A1, SLC7A6, SMIM7, SRRM1, STK16, SUPT7L, SYCE1L, SZT2, TNRC6A, TPCN1, TRMT13, TRNAU1AP, TROAP, TSPAN4, TTLL3, UAP1L1, UROD, VPS25, WHR1, XBP1, XRCC6, ZDHHC13, ZFPL1, ZMIZ2, ZNF446, ZSWIM8

Column: supp_073353.119_Supplemental_Tab_S2.xlsx-MCF-7_RI-geneSymbol
Caption: Supplemental Material
Genes (177): ABCC10, ABCF3, ABCG1, ACAD9, ACAP2, AHCYL1, ALG10, ANKHD1, ANKRD13D, AP1G2, ARHGAP33, ATXN2L, BAIAP3, BAX, BBS1, BCKDK, BRD2, CARD19, CCDC120, CCNDBP1, CDK5RAP3, CIRBP, CTSA, CUX1, DCAF7, DDX11, DGKA, DGKZ, DRG2, DVL3, DZIP3, EEF1B2, EIF2B5, EIF4A2, ERBB2, ERBB3, EWSR1, FAM111A, FAM241B, FAM3A, FCSK, FNBP1L, FYRD1, GALT, GARRE1, GGNBP2, GMPPA, GRK2, GTPBP4, HAGHL, HARS2, HDAC6, HLA-A, IDH3A, ILF3, IMP4, ING4, INPPL1, INTS8, INVS, LAMP1, LEMD3, LFNG, LIME1, LIN37, LYPLA2, MAEA, MAN2A2, MAP7D1, MAST2, METRN, MOV10, MRRF, MTF2, MTO1, MYL6, NADSYN1, NAGK, NBEAL2, NDUFS2, NECAP1, NGDN, NME4, NOL11, NOL3, NOP53, OGFOD2, PAIP2, PAXX, PCK2, PEX13, PFDN5, PFKL, PFKM, PGGHG, PICK1, PILRB, PLXNB1, POLD1, PPIL2, PPME1, PPOX, PPP1R16A, PSMC6, PSME1, PTPN18, QKI, RAB26, RABGGTB, RBCK1, RBM25, RBM3, RBM5, RBM6, RCCD1, RNF123, RPAIN, RPL10, RPL10A, RPL13A, RPL41, RPS25, RUSC1, SEMA3B, SETMAR, SGSM3, SHMT2, SKIC2, SLC27A1, SLC44A2, SLC50A1, SMTN, SNRNP25, SORBS3, SPAG4, SPATA7, SREBF1, SRRM1, SRSF5, STX4, TANC1, TCEA2, TCEAL4, TCF19, TCF25, TCIRG1, TDG, TJAP1, TMEM91, TNS2, TRA2A, TRIO, TROAP, TSEN2, TSLIG2, TTC3, TTC31, TTLL3, UBA5, UBE3A, USP8, VEGFA, VPS16, WDR19, WDR54, WDR70, WDR90, WDTC1, WSB1, XBP1, YJU2B, ZFPL1, ZNF226, ZNF446, ZNF7, ZNF76, ZSWIM8

Column: supp_073353.119_Supplemental_Tab_S2.xlsx-both_CE-geneSymbol
Caption: Supplemental Material
Genes (124): ABL2, ACOX1, ACTR3B, AHI1, ARHGEF11, ATG10, BCLAF3, BORA, CAPRIN2, CCDC138, CENPE, CENPL, CEP192, CEP97, CHD3, CIZ1, CRBN, CYBC1, DDX55, DIS3, DUS1L, DUSP16, ECHDC1, ENAH, EPB41L1, ESYT2, EXOC7, FAM111A, FBRS, FLNA, FLOT2, FXR1, GAPVD1, GATAD2A, GPR137, GUCD1, HCFC1R1, HECTD2, HEMK1, HROB, ING3, ITSN1, KAT5, KCTD15, KIF14, KLC1, KLHDC4, KMT5C, KTN1, LTBP4, MADD, MFF, MFSD11, MORF4L2, MRI1, MRPS28, MYO9A, NAP1L1, NCOA1, NEU3, NME6, NOL8, NRCAM, PACSIN3, PARP6, PCNT, PILRB, PLCB4, PLEKHA6, PLEKHH2, PLEKHM1, PPIL3, PRKDC, PRPF40B, PSD4, PTBP2, PXMP2, RDH13, REV3L, ROGDI, RPL17, SAP130, SEC16A, SEC31A, SESTD1, SETMAR, SIGMAR1, SKA3, SLC25A14, SMC6, SNX14, SPOP, SRRM1, ST7L, SYTL2, TADA2A, TESK1, TET3, TEX10, TFIP11, TK2, TLE4, TM2D1, TMCC1, TOM1L1, TP53I3, TPD52L2, TPRA1, TREX2, TRMT2B, TSEN2, TSLIG3C, TUSC3, UBE2D4, UGP2, USP8, VCF1, VRK3, XIAP, YLPM1, ZFYVE19, ZMYM5, ZNF518A, ZNF664

Column: supp_073353.119_Supplemental_Tab_S2.xlsx-both_MXE-geneSymbol
Caption: Supplemental Material
Genes (8): ANKS3, BARD1, CASK, KTN1, SEC31A, ST7L, TEAD1, YME1L1

Column: supp_073353.119_Supplemental_Tab_S2.xlsx-both_A5SS-geneSymbol
Caption: Supplemental Material
Genes (12): BCAS3, BTAF1, CCDC57, FZR1, LPIN3, PCNT, SS18, UBE2T, WDFY3, WDR62, WNK1, ZNF33A

Column: supp_073353.119_Supplemental_Tab_S2.xlsx-both_A3SS-geneSymbol
Caption: Supplemental Material
Genes (13): ACBD4, ALG8, ARHGAP19, FAM111A, FASTKD3, HSF4, IP6K2, MMP17, OCEL1, PFKL, PRPF40B, ZNF286A, ZNF714

Column: supp_073353.119_Supplemental_Tab_S2.xlsx-both_RI-geneSymbol
Caption: Supplemental Material
Genes (17): AHCYL1, DDX11, EWSR1, HAGHL, MAST2, OGFOD2, PILRB, POLD1, RAB26, RCCD1, RPL13A, SLC44A2, SRRM1, TROAP, XBP1, ZFPL1, ZNF446

Column: supp_073353.119_Supplemental_Tab_S7.xlsx-siMBNL2_MCF-7_DEGs-gene_name
Caption: Supplemental Material
Genes (1288): ABCA1, ABCA12, ABCA3, ABCB6, ABCE1, ABCF2, ABHD15, ABLIM3, ACAD9, ACADM, ACAT1, ACCS, ACKR2, ACLY, ACSL1, ACSS1, ACTG1, ADA, ADAM22, ADAT1, ADCY3, ADGRA2, ADI1, ADM, ADORA2B, AGPAT5, AHDC1, AHSA1, AIFM2, AK9, AKR1C1, ALDH3B2, ALDH4A1, ALDH5A1, ALDOA, ALDOC, ALKBH5, ALOXE3, ALPK3, ALYREF, AMDHD2, AMIGO1, AMOTL1, AMPD3, ANG, ANGPTL4, ANKEF1, ANKRD13B, ANKRD33B, ANKRD35, ANKRD37, ANKRD42, ANKRD6, ANKRD9, ANKS1B, ANKZF1, ANO9, ANOS1, ANXA1, ANXA6, AP5S1, APEH, APLP1, APOD, APOE, AQP11, ARC, ARF3, ARFGAP3, ARHGAP19, ARHGAP29, ARHGEF38, ARHGEF7, ARID5A, ARL4C, ARL5B, ARL6IP1, ARL8A, ARLN, ARMH1, ARNT2, ARPIN, ARSD, ARSG, ARSK, ASAH2B, ASCC3, ASPH, ATAD2, ATF5, ATP2C1, ATP5F1B, ATP5F1E, ATP5MC3, ATP6V1B1, ATPSCKMT, AURKAIP1, AZIN2, B3GALNT2, B3GALT6, B3GNT4, BAD, BAG6, BAK1, BANF1, BBLN, BCAS1, BCL10, BCL2L12, BCL9L, BEND3, BEND7, BEST1, BFSP1, BHLHE40, BICDL1, BICDL2, BMP5, BNIP3, BOD1, BOLA3, BORCS7, BPHL, BPNT1, BPNT2, BRD4, BRI3, BRINP3, BRWD3, BTAF1, BTG1, BUD23, BZW2, C12orf43, C1GALT1, C1QL1, C1QTNF12, C1QTNF6, C2CD2, C5AR2, CA12, CA9, CACNA1D, CACNB4, CAD, CADM1, CALCOCO1, CALML4, CANX, CARHSP1, CASC3, CASP14, CBS, CCDC107, CCDC146, CCDC149, CCDC28A, CCDC47, CCDC74A, CCDC83, CCDC92, CCN5, CCNG1, CCNJL, CCSAP, CCSER1, CD109, CD164L2, CD55, CDCA4, CDCA5, CDCA7, CDH18, CDKN1A, CDKN1B, CDKN2B, CEACAM5, CEL, CELF5, CEP295NL, CEP350, CEP41, CERS1, CES4A, CFAP92, CFDP1, CHCHD1, CHD1L, CHEK2, CHST10, CHST7, CHSY1, CHTF18, CHTF8, CIAPIN1, CIART, CIMAP3, CKB, CLASRP, CLBA1, CLDN23, CLDN3, CLDND1, CLEC11A, CLEC3A, CLIP4, CLK1, CLK3, CLN8, CLTB, CNNM2, CNNM3, CNOT8, CNOT9, COA7, COL11A2, COL13A1, COL21A1, COL3A1, COL4A3, COL6A2, COL7A1, COPS9, COQ2, CORO1C, COX6C, COXFA4, CP, CPEB2, CPLANE1, CPNE4, CRACR2A, CREBRF, CRISP3, CRKL, CRTC2, CSGALNACT1, CSNK2A1, CSRNP1, CSTF3, CTDP1, CTDSPL, CTDSPL2, CTNS, CTSB, CTSK, CTSO, CXCR4, CYB5A, CYB5B, CYBC1, CYC1, CYP2J2, CYREN, DAGLA, DAPK3, DBP, DCLRE1A, DCP1B, DCPS, DDIAS, DDIT4, DDR1, DDT, DDX20, DDX28, DDX41, DDX52, DENND11, DENND3, DENND4B, DHFR, DHFR2, DHPS, DHRS13, DHX37, DIPK1A, DIPK2A, DIRAS1, DLEC1, DMAC2L, DMRTA1, DNAJB12, DNAJB2, DNAJB9, DNAJC25, DNAJC9, DOCK10, DOCK8, DOLK, DOT1L, DPH2, DPH3, DPYSL2, DRAM2, DSC2, DSCC1, DTYMK, DUSP10, DUSP2, DUSP5, DVL1, DYNLRB2, DYRK1B, ECE2, ECI1, EDARADD, EDN2, EEF1AKMT3, EEF2KMT, EFCAB13, EFEMP2, EFNA1, EFNA3, EFNB3, EHD2, EHHADH, EIF4A3, EIF4EBP1, ELF3, ELL2, ELOVL5, EMD, EML5, ENO1, ENO2, ENOX2, ENTPD2, EPAS1, EPB41L4A, EPB41L4B, EPHB2, ERAP1, ERBB4, ERCC8, ERLIN2, ERMAP, ERO1A, ERRFI1, ERVMER34-1, ETS2, EXO1, EXO5, EXOSC1, EXOSC2, EXOSC6, EXOSC9, EXPH5, F2R, FAIM, FAM110C, FAM114A2, FAM117B, FAM162A, FAM177B, FAM217B, FAM219A, FAM220A, FAM227B, FAM78A, FAXDC2, FBL, FBLIM1, FBXL14, FBXL18, FBXO11, FBXO32, FBXO4, FECH, FEM1C, FGD3, FGD6, FGF12, FGFR2, FHIP1A, FHL2, FICD, FITM2, FKBP5, FKBP8, FKRP, FLCN, FLNA, FLOT2, FLVCR2, FNBP4, FNDC3B, FOLR1, FOSB, FOXD1, FOXK1, FOXN2, FOXO3, FOXO4, FOXO6, FOXRED2, FPGS, FPGT, FREM2, FRK, FRY, FSAF1, FSIP1, FTCD, FTH1, FUT9, FUZ, FZD5, G6PC3, GABARAPL1, GABRP, GAD1, GADD45A, GADD45B, GADD45G, GAPDH, GAS2L3, GBA1, GBE1, GCDH, GCOM1, GDAP1, GDF15, GEN1, GFM1, GJB3, GK, GLB1L, GLIPR2, GLIS2, GLRA3, GLRX, GLUD2, GM2A, GNA13, GNG5, GOLIM4, GOT1, GPC3, GPI, GPNMB, GPR146, GPR157, GPR27, GPR35, GPRASP2, GPRC5C, GRB7, GREB1, GREP1, GRIK3, GTF2A1, GTF2H3, GTF3C6, H1-10, H1-4, H2AZ2, H2BC11, H2BC14, H2BC9, H3-3B, H3C8, H4C8, HARS1, HBP1, HCFC1R1, HDAC3, HDHD5, HEATR5A, HEMK2, HENMT1, HERC3, HES1, HFE, HHAT, HIF1A, HILPDA, HIPK3, HK1, HK2, HLA-A, HLA-C, HLTF, HMGN5, HMOX1, HNRNPR, HNRNPU, HOXA10, HOXA13, HR, HS3ST3B1, HS6ST1, HSBP1L1, HSDL1, HSF4, HSPB1, HSPB8, ICMT, ID2, IDNK, IER3, IER5L, IFFO2, IFI35, IFT27, IFT52, IFT56, IFT57, IGDCC3, IGF2R, IGFBP3, IGFBP5, IGSF8, IKBKE, IL1R1, IL6R, IMPACT, ING1, ING2, INHBA, INKA2, INPP5K, INSIG1, INSIG2, IPMK, IQCN, IRF6, ISG20, ISOC1, ITGA5, ITGA6, ITGAE, ITGB7, ITGB8, ITPA, ITPKA, ITPRIPL2, JAG1, JAG2, JAM2, JAZF1, JMJD4, JMJD6, JPH2, JPH3, JUNB, JUND, KALRN, KANTR, KBTBD11, KBTBD2, KBTBD6, KCMF1, KCNJ8, KCNK2, KDM3A, KDM4B, KDM8, KIAA1217, KIAA1958, KIF12, KIF22, KIF3C, KIF9, KIFC3, KIT, KLF4, KLF5, KLHL11, KLHL28, KLK11, KRT16, KRT17, KRT7, KTI12, KXD1, L3MBTL3, LACTB, LACTB2, LAMB1, LAMP3, LANCL2, LARGE2, LCA5L, LCMT2, LDLR, LIAT1, LIN7A, LMAN1, LMF2, LOX, LOXL1, LOXL2, LPCAT4, LRP3, LRR1, LRRC42, LRRC45, LRRC75B, LSM12, LSM4, LTBP2, LYPD6, LYST, LZTR1, MAB21L3, MACROD2, MAFF, MAFK, MAGEF1, MAK16, MAOB, MAP10, MAP1LC3B2, MAP3K8, MAP7D2, MAPDA, MAPK8IP3, MARS2, MAST1, MB21D2, MBNL2, MCM3, MED15, MED20, MED27, MEF2D, MELTF, MESP1, METAP1D, METTL1, MEX3C, MFNG, MGAT5, MGAT5B, MGLL, MICU2, MID1IP1, MIDEAS, MIEN1, MIF, MIMS1, MINDY2, MITF, MIX23, MLKL, MLLT3, MLYCD, MMEL1, MMP16, MOB3C, MOK, MORC3, MORN1, MPC2, MRGBP, MRPL15, MRPL18, MRPL58, MRTFB, MSANTD3, MSMO1, MSTO1, MSX2, MT1X, MTERF2, MTLN, MTRES1, MVB12B, MXD1, MXI1, MYADM, MYBL2, MYD88, MYO5A, NAB2, NAMPT, NARF, NAV1, NBPF9, NCAM2, NCAPD3, NCAPG, NCDN, NCKAP5, NCKIPSD, NCR3LG1, NDRG1, NDUFA11, NDUFA13, NDUFA6, NDUFS1, NDUFS7, NEBL, NECTIN4, NEK1, NELFA, NEU3, NFATC4, NFIL3, NFKB2, NFKBIA, NFKBID, NFRKB, NFYB, NGEF, NGRN, NHLRC1, NIPA1, NIPSNAP3A, NKX3-2, NMI, NOLC1, NOS1AP, NPC1, NR1D1, NR4A1, NR6A1, NSUN5, NTN4, NUDT1, NUDT13, NUDT3, NUP210, NUP35, NYNRIN, OBSCN, ODC1, OGDH, OGFRL1, OGG1, OPLAH, ORC6, OSER1, OSMR, OSTF1, OTUB1, OTUB2, OTUD6B, P4HA1, P4HA2, PALM3, PAQR3, PARK7, PARP12, PARP14, PATL1, PAXX, PBK, PBLD, PBX1, PCBP1, PCBP3, PCCB, PCDHGA2, PCLO, PCNX2, PCP4L1, PDE12, PDE6B, PDGFC, PDK2, PDK3, PEDS1, PELI3, PELO, PER1, PER2, PEX13, PEX3, PFKFB4, PGAM1, PGD, PGK1, PGP, PHETA2, PHF1, PHGDH, PHLDA3, PHTF1, PIGA, PIK3C2A, PIK3C2G, PIM1, PIM3, PISD, PITPNA, PJA2, PKD1, PKD2, PKIB, PKM, PLAUR, PLEK2, PLEKHA6, PLEKHA8, PLEKHB1, PLEKHG4, PLEKHO1, PLIN2, PLOD2, PLPP3, PLPP6, PLXNA1, PML, PNCK, PNP, PODXL2, POFUT2, POFUT4, POLD2, POLE4, POLR2G, POLR2K, POLR3H, POMGNT1, POP1, POU2F1, POU2F3, PPARA, PPAT, PPFIA1, PPFIA3, PPME1, PPP1R15A, PPP1R3B, PPP2R5B, PPP5C, PRELID2, PRICKLE3, PRKAB2, PRKCG, PRKD1, PRLR, PRMT6, PRRT3, PRSS53, PRSS8, PSKH1, PSMB3, PSPH, PSRC1, PTAFR, PTCD2, PTP4A1, PTPN1, PTPRG, PTPRH, PYCR1, PYCR2, PYGL, PYGM, QNG1, QPCTL, QSOX1, RAB11FIP5, RAB20, RAB26, RAB32, RAB36, RAB39B, RAB3A, RAB4B, RAB5IF, RAB9A, RABL2B, RAD51AP1, RAD51B, RAD51D, RAD54L, RAP1GAP, RAPH1, RASD1, RASD2, RASSF1, RASSF3, RASSF7, RBCK1, RBIS, RBM14, RBM33, RBM43, RBM45, RBPJ, RCAN3, RCN1, RCN3, RCOR3, RDH11, REL, RELA, RELL1, RELT, RETREG1, RFK, RGCC, RHOD, RHOT1, RIC1, RICTOR, RIGI, RIOK3, RIPK1, RIPK4, RIPOR3, RNASET2, RND3, RNF113A, RNF122, RNF126, RNF150, RNF181, RNF19A, RNF207, RNF208, RNF223, ROMO1, ROR2, RPL36, RPS6KB2, RRAGD, RRAS, RRM2B, RRP15, RRP7A, RTL8B, RTN4IP1, RUVBL1, RXYLT1, RYBP, S100P, S1PR2, SAC3D1, SACK1G, SACS, SALL2, SAMD15, SAMHD1, SAP30, SARM1, SAT1, SAYSD1, SBK1, SBNO1, SBSN, SCARA3, SCD, SCNN1B, SCNN1G, SCRN3, SDAD1, SDCBP2, SDSL, SEC24A, SEC24B, SEC61A2, SEC61B, SEC61G, SELENOP, SELL, SEMA3B, SEMA3D, SEMA4A, SEMA4B, SEMA5B, SERGEF, SERTAD2, SESTD1, SF3A3, SFXN2, SGCG, SGK1, SGMS2, SH2B2, SH2D4A, SH3GL1, SHFL, SHH, SHPK, SIDT1, SINHCAF, SIVA1, SLC12A6, SLC12A8, SLC16A6, SLC1A2, SLC20A1, SLC22A5, SLC24A1, SLC24A3, SLC25A12, SLC25A14, SLC25A16, SLC25A20, SLC25A28, SLC25A36, SLC25A39, SLC25A4, SLC25A5, SLC28A1, SLC29A1, SLC2A4RG, SLC30A1, SLC31A2, SLC35C1, SLC39A11, SLC39A8, SLC43A2, SLC45A3, SLC46A3, SLC6A16, SLC6A6, SLC75A1, SLC8A1, SLC9A8, SLCO4A1, SMAD7, SMAP1, SMG7, SMIM10L2A, SNAI1, SNRPD1, SNRPD3, SNRPG, SNTA1, SNX12, SNX15, SNX25, SNX27, SNX3, SNX7, SOCS5, SOX12, SOX2, SOX9, SPACA6, SPAG9, SPATA12, SPATA18, SPC24, SPDYA, SPEN, SPINT1, SPNS2, SPOCD1, SPRY1, SPSB1, SRD5A3, SRGAP3, SRRM2, ST8SIA6, STARD4, STARD5, STAT4, STBD1, STC1, STC2, STK17B, STON2, STOX1, STRN3, STX1A, SUMO4, SUOX, SVIL, SWSAP1, SWT1, SYK, SYNJ1, SYNM, SYTL3, TACSTD2, TAF13, TAF6L, TANGO6, TBC1D2, TBC1D8B, TBX3, TCEA3, TCEAL3, TCF19, TCF24, TCF7L1, TCHH, TCTA, TECPR2, TENT4A, TENT5C, TEX14, TFE3, TGFBI, TH, THAP2, THAP8, THEMIS2, TIMM17A, TIMM17B, TIPARP, TIPE1, TIPIN, TK2, TLCD2, TLR5, TM4SF1, TMBIM4, TMCO6, TMEM101, TMEM106C, TMEM117, TMEM134, TMEM14A, TMEM150A, TMEM164, TMEM165, TMEM216, TMEM263, TMEM41A, TMEM51, TMEM64, TMPO, TMTC4, TMUB1, TNFRSF10A, TNFRSF10B, TNFRSF11A, TNFRSF11B, TNIK, TNKS2, TNS2, TP73, TPI1, TRA2B, TRAFD1, TRAK2, TRANK1, TRIM16, TRIM45, TRIM66, TRIO, TRIP10, TRMO, TRMT2B, TRMU, TRPC1, TSC22D2, TSC22D3, TSEN15, TSEN2, TSPAN13, TSPYL4, TSPYL5, TSSC4, TTC12, TTC8, TTI2, TTLL11, TTPAL, TUBA4A, TUSC2, TVP23B, TVP23C, TXNDC17, TXNRD3, UBAP1, UBASH3B, UBB, UBC, UBE2O, UBE2T, UBL5, UBLCP1, UBR5, UBTD1, UBTF, UBXN11, UGP2, ULK2, UNC5A, UNG, UPK1A, UQCC4, UQCRQ, USP11, USP28, USP40, USP51, UTP15, UTP20, UXS1, VASH1, VASN, VBP1, VDAC1, VEGFA, VEGFB, VKORC1, VLDLR, VMA21, VMAC, VPS33A, VPS35L, VPS37D, VSIG10, VTCN1, WARS1, WASF2, WASF3, WASHC5, WDR45, WDR45B, WDR54, WDR62, WDR73, WDR81, WEE1, WFS1, WHAMM, WSB1, WSB2, XK, XPNPEP1, XRCC3, XRRA1, YIF1B, YRDC, YY1, YY1AP1, ZBED5, ZBTB10, ZBTB18, ZBTB21, ZBTB25, ZBTB42, ZBTB47, ZDHHC12, ZDHHC23, ZFAND5, ZFP36, ZFP36L1, ZFP69B, ZFP90, ZG16B, ZIC2, ZKSCAN1, ZKSCAN2, ZMAT1, ZMAT3, ZNF138, ZNF143, ZNF205, ZNF221, ZNF239, ZNF251, ZNF268, ZNF287, ZNF311, ZNF358, ZNF365, ZNF367, ZNF37A, ZNF404, ZNF429, ZNF480, ZNF511, ZNF512, ZNF514, ZNF551, ZNF557, ZNF571, ZNF587B, ZNF592, ZNF594, ZNF607, ZNF616, ZNF618, ZNF620, ZNF674, ZNF680, ZNF688, ZNF784, ZNF786, ZNF836, ZNF91, ZNF93, ZRANB1, ZSCAN30, ZSWIM3, ZYX

Column: supp_073353.119_Supplemental_Tab_S7.xlsx-siMBNL2_Hypoxia_DEGs-gene_name
Caption: Supplemental Material
Genes (315): ABCA1, ABCE1, ACTG1, ADM, AHSA1, AK9, ALDH5A1, ALDOA, ALDOC, ALPK3, ALYREF, AMPD3, ANGPTL4, ANKEF1, ANKRD37, ANKRD9, ANKS1B, ANKZF1, ANO9, ARHGAP29, ARID5A, ARL4C, ARLN, ATAD2, B3GNT4, BANF1, BCL2L12, BEND3, BFSP1, BHLHE40, BNIP3, BOLA3, CA9, CALCOCO1, CARHSP1, CCDC74A, CCN5, CD109, CDCA5, CDCA7, CELF5, CEP41, CERS1, CHEK2, CHTF18, CIART, CLDN3, CLIP4, CNOT9, COA7, COL4A3, COL6A2, COL7A1, CP, CRACR2A, CREBRF, CRISP3, CSRNP1, CSTF3, CTSK, CXCR4, CYB5B, DAPK3, DCLRE1A, DDIAS, DDIT4, DDR1, DENND3, DHFR, DHRS13, DHX37, DMRTA1, DNAJB2, DNAJC9, DPH2, DPYSL2, DSC2, DSCC1, DUSP10, DUSP5, DYRK1B, EDN2, EEF2KMT, EFEMP2, EFNA1, EFNA3, EFNB3, EHD2, ENO1, ENO2, EPAS1, ERO1A, ERRFI1, EXO1, EXOSC2, EXOSC9, FAM162A, FAM219A, FBLIM1, FBXO32, FGFR2, FHIP1A, FHL2, FKBP5, FLNA, FOXO3, FOXO4, FOXRED2, FPGT, FSAF1, FSIP1, GABARAPL1, GADD45B, GAPDH, GBE1, GCOM1, GJB3, GK, GOT1, GPI, GPNMB, GPR146, GPR157, H1-4, H2BC11, H2BC14, HBP1, HCFC1R1, HIF1A, HILPDA, HK1, HK2, HLA-C, HNRNPR, HSF4, IER3, IGFBP3, IGFBP5, INSIG2, IQCN, ISOC1, ITGA5, ITGB8, JAG2, JPH2, JUNB, KBTBD6, KDM3A, KDM4B, KIF22, KIF3C, KIF9, LOX, LOXL2, LRR1, LRRC75B, LSM4, LTBP2, MACROD2, MAFF, MAFK, MAK16, MAP3K8, MAPK8IP3, MBNL2, MCM3, MESP1, METTL1, MFNG, MGAT5B, MGLL, MIF, MINDY2, MITF, MLKL, MRPL18, MSTO1, MT1X, MXD1, MXI1, MYADM, MYBL2, NAB2, NAV1, NCAPD3, NCAPG, NCKIPSD, NDRG1, NEBL, NGEF, NOLC1, NTN4, NUDT1, NUDT13, OBSCN, ODC1, ORC6, OSMR, OTUD6B, P4HA1, P4HA2, PAQR3, PBK, PDK3, PFKFB4, PGAM1, PGK1, PHF1, PHGDH, PIM1, PKIB, PKM, PLIN2, PLOD2, PNCK, POFUT4, POLD2, POLR2G, PPP1R15A, PPP1R3B, PPP2R5B, PRELID2, PRSS53, PTAFR, PTCD2, PYCR1, PYGL, QSOX1, RAB20, RAB32, RAB9A, RAD51AP1, RAD54L, RASSF1, RASSF7, RBCK1, RELT, RIOK3, RIPK4, RND3, RNF122, RRAGD, RRP15, RTN4IP1, RUVBL1, SAP30, SDSL, SEMA4B, SEMA5B, SIDT1, SLC25A36, SLC25A5, SLC30A1, SLC43A2, SLC45A3, SLC6A16, SLC6A6, SLC75A1, SLCO4A1, SMAD7, SNRPD1, SNRPD3, SNTA1, SNX25, SOX2, SPC24, SPINT1, SPNS2, STBD1, STC1, STC2, STOX1, SYNM, TCF19, TGFBI, TIPARP, TIPIN, TMPO, TNFRSF11A, TPI1, TRA2B, TRAFD1, TRIO, TRPC1, TSC22D2, TSC22D3, TSEN15, TSPAN13, UBASH3B, UBC, UBE2T, UBTF, UPK1A, USP40, UTP15, UTP20, VEGFA, VKORC1, VLDLR, VTCN1, WARS1, WDR54, WDR62, WSB1, XRCC3, ZBTB25, ZFP36L1, ZFP69B, ZFP90, ZNF358, ZNF367, ZNF514, ZNF571, ZNF836, ZYX
